Paper: PMC3148083
Gene lists read by software from the paper's tables and supplementary files (Rummagene). Names were converted to human gene symbols, whatever the organism studied; row order is not kept.

Column: v1.xml-Table_2-Gene
Genes (13): ARX, CDKN1B, CDKN2C, GCK, GLIS3, KCNJ11, MEN1, NEUROD1, PAX4, PDX1, PTF1A, RFX6, SOX9
